Paper: PMC8059229
Gene lists read by software from the paper's tables and supplementary files (Rummagene). Names were converted to human gene symbols, whatever the organism studied; row order is not kept.

Column: 13048_2021_802_MOESM1_ESM.docx-2-Gene_symbol
Caption: ranked miRNA based on their fold change between the nucleus and cytoplasm (Supplemental Tables **1**)  Additional file 1
Genes (44): AHDC1 CA14 CCND1 CHD3 CIC CNOT6L DCX DIPK2A FMNL2 FNDC3B FNDC5 GAPDH IPO4 JOSD2 KCNAB3 LDB1 LMOD3 MAZ MEF2D MMP14 MSL1 NFKBIL1 NKX2-1 PIK3CA PORCN PPP2R2B PREX2 RASGRF2 RBKS REPIN1 RNF208 ROGDI RTN4 RUSC1 SAP130 SMARCD3 SP3 SRA1 STMN1 SULF1 TFDP2 UBTF ZNF496 ZNF646
